Gene lists read by software from the paper's tables and supplementary files (Rummagene). Names were converted to human gene symbols, whatever the organism studied; row order is not kept.

Genes (5): CD14 CD34 KDR PROM1 PTPRC
Column: SCI2016-2650849.nxml--Specificity
Caption: Fresh EDTA-anticoagulated whole blood samples were stained with a panel (**Table 2**)  Monoclonal antibodies used for flow cytometry analysisCD14CD16CD34CD45CD133CD309

Paper: PMC4684893
